Paper: PMC12440411
Gene lists read by software from the paper's tables and supplementary files (Rummagene). Names were converted to human gene symbols, whatever the organism studied; row order is not kept.

Column: medi-104-e44521.nxml-Table_2-Symbol
Genes (12): ASPM, AURKA, CDC20, EPHB2, IGF2BP3, MAGEH1, NCAPG, PID1, PMAIP1, SGCE, TGFBR3, TOP2A
